Source: Rummagene, which extracts columns of genes from supplementary tables. Genes are given as human symbols even where the study used another organism, and not in the table's order.

Genes (6): MUC1, MUC17, MUC2, MUC3A, MUC4, MUC5AC
Column: 1471-2407-12-67.nxml--Primer_name
Caption: product size and primer location at this initial PCR reaction is shown in Table **2**  Information of PCR product size and primer locationA. The nested PCR primer setMUC1MUC2MUC3AMUC4MUC5ACMUC17B. The target PCR primer set

Paper: PMC3311064
